Paper: PMC8493863 (part 2 of 2)
Source: Rummagene, which extracts columns of genes from supplementary tables. Genes are given as human symbols even where the study used another organism, and not in the table's order.

Column: JEM_20210915_DataS1.xlsx-FILT_NNC_Subclin_vs_Ctrl_233-ID
Genes (209): NEIL3 CNTNAP3C TRMT9B SIPA1L2 CEP295NL CLEC6A HMMR TARM1 FOXM1 CLCN4 TAS2R3 KLHL11 PKMYT1 GBP6 SEPTIN4 IFIT3 STAT1 H1-3 H1-4 FBXO6 HTRA1 H4C2 MCM10 TRIM22 CHAC1 APOL1 H4C6 IFITM3 INHBB MT2A TICAM2 COL5A2 GBP5 ANKRD22 STIL PARP14 RRM2 CLEC4D RMI2 ATXN7 P2RY14 ISG15 UBE2L6 IFIT5 LAMP3 APOL6 TK1 SCARF1 H4C1 MGAM2 H2AC20 PYCR1 C1QC IGSF9B TPGS1 BIRC5 SLC71A1 IFIH1 TYMS H2BC17 MSLN ZBED6 AOC1 RTP4 AFF1 KIR2DL4 CDC20 OLFM1 CMTM1 DDX60 CDT1 OR52K2 HERC5 TG NXPH3 SECTM1 CENPM H1-5 CDCA2 LOC128125822 ETV7 RNF213 RSAD2 CDC42EP2 STX11 CDC25C GBP2 ZBTB20 LONRF3 ZCCHC2 AIM2 SAMD9L TNFAIP6 GRIN3B FAM20A CCDC194 MELK EIF2AK2 MZB1 H2BC18 IFIT2 DOCK4 CDC45 H2BC4 GPR141 HELZ2 XAF1 CALHM6 APOL4 CD177 OASL SLCO4A1 AUNIP TEDC2 DRC8 MKI67 CDCP1 IFI6 CD274 BHLHA15 GPRC5D ATF3 TYMP MRPL23 PDCD1LG2 NFAT5 PLSCR1 SDC3 TNFRSF17 IFI35 CIMAP1B SKA3 EPSTI1 KIAA0825 SPACA3 PARP9 GALNT4 TRIM34 NBEAL1 NCAPG TP73 AP5B1 NRN1 CACNA1E FANCA C1QB KREMEN1 GBP4 C1QA IRF7 CCNB2 MESP1 GRIN3A RAB39A TIMM10 TJP2 BATF2 CCDC144A H4C3 AFF2 C2 POU5F2 GBP1 IFI27 NBPF20 PML OAS3 SOCS1 H4C5 CEACAM1 ZNF66 LHFPL2 RIGI MYBL2 TNFSF13B SPC25 LY6E KIF4A HSPA12B FOLR3 EGR3 ASPHD2 KIF18B SERPING1 FLACC1 DTL EXOC3L1 H2AC21 GRAMD1B CMPK2 KCNN3 SLC2A14 ALDH1A2 H2BC7 JCHAIN FHIP1A TAS2R31 CEP55 DMC1 DHRS9 ZNF593OS DIAPH3 GLDC CDC6 SMIM1 SH2D4A FCGR1A TAS2R60 GADD45G

Column: JEM_20210915_DataS1.xlsx-FILT_NNC_Subclin_vs_Ctrl_233-Symbol_1
Genes (206): GPR141 GBP4 C2 KIR2DL4 ALDH1A2 BIRC5 SCO2 GBP2 EXOC3L1 NRN1 CLCN4 MYBL2 ZCCHC2 TNFRSF17 TNFAIP6 RSAD2 TEDC2 TIMM10 H1-3 CMPK2 RTP4 IFIT3 XAF1 IFITM3 KIAA0825 DMC1 SEPTIN4 POU5F2 CD274 ZBED6 ASPHD2 SMIM1 RRM2 FCGR1A TICAM2 AFF2 CDC25C HTRA1 FOLR3 OR52K2 IFI35 CEP55 CEP295NL GALNT4 MESP1 OAS3 CALHM6 NEIL3 TRIM34 AIM2 IFI27 CDCP1 TNFSF13B NBPF20 EGR3 BHLHA15 MRPL23 LY6E SLC2A14 IFIT5 H4C6 DOCK4 TK1 PML LONRF3 MKI67 CACNA1E IFIH1 NFAT5 P2RY14 CCDC144A H3C2 PYCR1 FOXM1 BATF2 SH2D4A HMMR TG PARP14 COL5A2 SOCS1 AFF1 PKMYT1 FAM20A C1QA H2BC18 GBP5 CEACAM1 ZNF66 HERC5 APOL1 TPGS1 RNF213 AP5B1 RMI2 JCHAIN CD177 LHFPL2 TAS2R3 GPRC5D APOL6 H4C1 CDCA2 SERPING1 EPSTI1 SIPA1L2 STAT1 GRAMD1B RAB39A H4C3 GBP1 CDC42EP2 KCNN3 CDC45 GRIN3A STX11 CDC20 ATXN7 ATF3 H4C5 FANCA TJP2 CHAC1 TP73 MELK LAMP3 APOL4 SLC71A1 CLEC6A H3C3 CDC6 PDCD1LG2 TAS2R60 CMTM1 IGSF9B MGAM2 SECTM1 C1QC MZB1 SPACA3 GBP6 CCNB2 ETV7 HSPA12B IFI6 AUNIP TAS2R31 NBEAL1 EIF2AK2 HELZ2 SDC3 OASL STIL KIF18B DRC8 KIF4A GRIN3B DIAPH3 H2AC20 UBE2L6 TYMP SAMD9L CENPM SCARF1 RIGI KLHL11 TRMT9B OLFM1 SKA3 KREMEN1 H1-4 GLDC ANKRD22 TYMS CIMAP1B H2AC21 INHBB GADD45G AOC1 SLCO4A1 H4C2 FHIP1A NCAPG H1-5 PLSCR1 DHRS9 NXPH3 MCM10 TRIM22 PARP9 ZBTB20 H2BC17 FBXO6 MSLN IRF7 C1QB ISG15 FLACC1 MT2A DDX60 IFIT2 TARM1 SPC25 DTL CDT1 CLEC4D

Column: JEM_20210915_DataS1.xlsx-FILT_NNC_ClinTB_vs_Ctrl_311-Symbol; JEM_20210915_DataS1.xlsx-FILT_NNC_ClinTB_vs_Ctrl_311-Symbol_1
Genes (292): APOL1 H2AC18 C1QC ANOS1 SAMD4A GBP2 CFB SMCO4 DRD4 SERPING1 FAP KPTN FLVCR2 AOC1 MZB1 ZBP1 BST2 BCL2L14 CARD16 TSSK4 SLAMF8 WARS1 TMEM54 INSL3 MUC1 ASGR1 ISG15 EFHB SLC6A12 DHRS9 HSPB9 TMEM176A TEDC2 PNMA8B C1QB CACNA1E TRIM22 REEP1 NICOL1 XAF1 SPATC1 MAPK12 CLEC18C JOSD2 H2BC5 PGLYRP1 OAS1 GBP1 C1QA CFAP97D1 GAS6 IFITM3 GSDMD TYMP LAP3 LCN2 SPATS2L SMARCD3 AIM2 TRIM6 GBP4 KCNJ10 INAFM1 CCR10 TMEM150B TRIM7 GRAMD1B SCARF1 TMEM255B MT2A SCN2B CA12 NFASC TRPM4 PML CACNA1A TMC4 VWA3B TMEM176B G0S2 RNASE3 MSR1 TMEM51 ESPN IFI6 CLEC18A CCDC163 CIMAP1B OASL RSAD2 OAS3 GADD45G STAT2 BATF2 MESP1 PNMA5 H2BC17 CALHM6 FSTL3 WFDC3 HPD DNAAF1 NKAPL SIGLEC1 FOLR3 CXCL10 FBXO6 IL31RA PHLDA2 ADAMTS2 OAS2 MARCO PSMB9 KCTD14 CAMP CRISP2 SFN MIXL1 OSCP1 VWA3A FBXO39 UBE2L6 ODAD3 RSPH9 EVA1B APOL4 HSD3B7 CMPK2 SECTM1 INPP5J CPA5 GALM HP H4C8 LAMP3 PDCD1LG2 PLAAT4 TMEM160 IFIT1 RAB13 IFIT3 SEMA6B FZD2 SLC8A2 CHST8 LY6E RMI2 TMT1B MSRB2 CFAP157 PSTPIP2 KLHDC7B SAMD9L VAMP5 CEACAM1 TMEM92 EXOC3L1 FCGR1A RUFY4 GRIN3A FFAR3 MYO16 LGALS2 FAM107A RPL3L LYPD5 PSME2 P2RY6 TIMM10 GPR15 CLEC2L AIRE A4GALT NUCB1 FAM20A CTSD APOL2 ANKRD22 CD274 SEPTIN4 NUTM2E PARP14 PHLDA3 VPS9D1 SCAND1 PRTN3 STAT1 TSPO2 SOCS1 TAP1 IRF7 SLC26A8 OR52K2 NPW SQOR GBP5 COL1A1 MRPL23 SPACA3 HERC5 EXOC3L4 IFI44L ATOX1 SLC2A4 IFITM1 PLEKHH3 SLC12A1 CASP5 HTRA3 SYCE3 SKA3 PARP10 NRN1 H3C12 KLHDC8B LILRB5 SDSL TRPV4 SEMA3B ITPKA NPB IFI35 GPR42 TNNT1 MLXIPL LHFPL5 MDK HES4 CDCP1 LHB SDC3 C1orf167 GPR84 SPDYC LHFPL2 KCNMA1 RTP4 LGALS3BP MSLN IL27 EPSTI1 SDC1 S100A9 C2 MX1 GPR161 ETV7 RAB39A DRC8 TCN2 RETN BNIP5 GSDMC GBP6 ACOD1 TGM2 PGAM2 ASGR2 CD177 H2AC19 PKD2L1 ARHGEF37 ASPHD2 ASPRV1 PAGE5 NSG2 MPP3 SLC49A3 ADCY3 CEND1 OR2B6 NMU ZDHHC19 P2RY14 MOV10 BFSP2 ATF3 PIERCE1 RNASE1 OTOF APOL6 IFI44 APOE RAB20 RHOV AIFM3 SIGLEC12 CLEC4G CDHR5 ITGA7 SMIM1 BLOC1S1

Column: JEM_20210915_DataS1.xlsx-FILT_NNC_ClinTB_vs_Ctrl_311-ID
Genes (291): CLEC4G PHLDA3 SEPTIN4 RHOV GPR84 NICOL1 HTRA3 SEMA6B PIERCE1 CFB CFAP97D1 H2BC17 FSTL3 ASPHD2 OTOF PRTN3 HP BLOC1S1 TEDC2 MDK PLAAT4 MZB1 AIM2 LAMP3 CLEC18A BFSP2 RUFY4 RAB13 SLC26A8 TRIM7 ATF3 TRPV4 TIMM10 FAM107A EXOC3L1 KCNJ10 DHRS9 KPTN OASL MOV10 CALHM6 SPACA3 RAB39A SMCO4 PSTPIP2 C1QC ANOS1 APOE PKD2L1 SMARCD3 TMEM160 TSPO2 XAF1 GALM PARP14 NPW TMEM255B MYO16 EFHB VWA3A SFN LY6E IFITM1 VAMP5 CTSD IFIT1 FCGR1A TMEM92 LHFPL2 TRPM4 TMC4 SPATS2L TMEM51 ASGR2 ADAMTS2 ODAD3 TMT1B UBE2L6 PLEKHH3 SCN2B FAM20A IRF7 MT2A INSL3 JOSD2 FLVCR2 GSDMC C1QB ASGR1 G0S2 S100A9 PGLYRP1 GRIN3A RAB20 GSDMD PHLDA2 FZD2 ITGA7 IFITM3 WFDC3 NUTM2E BNIP5 TNNT1 CARD16 MIXL1 ETV7 SPATC1 CCDC194 PNMA5 CD274 PAGE5 TAP1 TMEM176A CHST8 LGALS3BP AIRE PSME2 APOL4 GPR42 C2 LGALS2 RTP4 OAS3 DRD4 SEMA3B HSD3B7 WARS1 SECTM1 CEND1 MSRB2 CASP5 CXCL10 SDSL REEP1 CLEC18C H3C12 GPR15 TRIM6 MRPL23 P2RY14 RSPH9 EPSTI1 CDHR5 HSPB9 GADD45G AOC1 CLEC2L TRIM22 CAMP SLC49A3 IFI44 ACOD1 MX1 CACNA1E ZBP1 IFI6 MESP1 CD177 DNAAF1 GPR161 KCTD14 INPP5J CACNA1A COL1A1 INAFM1 SMIM1 CDCP1 OR52K2 GRAMD1B CA12 NKAPL MAPK12 KLHDC7B HERC5 CFAP157 RSAD2 LILRB5 C1QA RNASE1 HES4 ARHGEF37 OSCP1 NUCB1 CCDC163 C1orf167 SQOR FFAR3 APOL1 TMEM54 NMU APOL2 TYMP SLAMF8 TMEM176B GBP2 ASPRV1 MUC1 EVA1B IFIT3 PNMA8B NSG2 VPS9D1 IL27 H2BC5 ZDHHC19 KLHDC8B STAT1 LHFPL5 RPL3L IFI44L SIGLEC1 IFI35 CCR10 MSR1 GBP1 SDC3 CMPK2 TMEM150B DRC8 KCNMA1 TCN2 AIFM3 SCAND1 BATF2 H4C8 SLC8A2 ISG15 SDC1 GBP4 RNASE3 FBXO6 PSMB9 OAS2 ESPN MPP3 GBP6 GBP5 ATOX1 FAP SYCE3 OR2B6 LAP3 SOCS1 PDCD1LG2 MSLN RMI2 ADCY3 LCN2 IL31RA RETN ITPKA ANKRD22 CIMAP1B VWA3B CRISP2 TSSK4 STAT2 APOL6 NRN1 SIGLEC12 SERPING1 OAS1 SAMD4A PARP10 CEACAM1 A4GALT SLC12A1 SLC2A4 BCL2L14 CPA5 GAS6 BST2 NPB PML SCARF1 P2RY6 PGAM2 LHB SPDYC MARCO NFASC FOLR3 SAMD9L EXOC3L4 TGM2 FBXO39 SKA3 LYPD5 MLXIPL HPD SLC6A12

Column: JEM_20210915_DataS1.xlsx-FILT_Incipient_vs_Ctrl_94-TF_name
Genes (32): PROP1 CTCF HIF1A JUN SP3 NFIA KLF3 BAZ1B SP1 IRF1 SPI1 RUNX2 STAT3 IRF8 NR1H4 LHX1 NKRF USF1 IRF9 KLF16 LHX2 IRF2 STAT6 STAT1 STAT2 IRF5 SOX17 IRF3 ZEB1 NFIC AHRR IRF7

Column: JEM_20210915_DataS1.xlsx-FILT_Subclinical_vs_Ctrl_483-TF_name
Genes (56): NANOG SMAD3 YBX1 FOXP3 TFE3 E2F1 STAT6 E2F2 SP2 MEIS2 FOXO3 JUN E2F7 BACH2 RARB TAL1 IRF4 GRHL2 IRF2 IRF9 FOXM1 STAT1 STAT2 EGR3 KLF4 ZBTB38 E2F3 SPDEF IRF8 E2F5 SOX17 TFCP2L1 LYL1 IRF1 HOXC9 ZNF444 TAF6 ZEB1 TEAD3 STAT5B IRF3 STAT3 SP1 AHR NFYB IRF7 BHLHE40 NFYA E2F4 MYC SOCS2 SOX2 E2F6 SPI1 MITF HIRA

Column: JEM_20210915_DataS1.xlsx-FILT_ClinicalTB_vs_Ctrl_572-Symbol; JEM_20210915_DataS1.xlsx-FILT_ClinicalTB_vs_Ctrl_572-Symbol_1
Genes (296): SMIM1 CFAP157 ZDHHC19 GPR84 PNMA8B STAT2 ODAD3 H3C2 CFB H2BC17 BCL2L14 EFHB PSME2 APOL2 GADD45G FZD2 RMI2 HSPB9 IRF7 H2AC18 P2RY6 P2RY14 C1QA ATF3 CIMAP1B ASGR1 ARHGEF37 RSAD2 CPA5 SLC26A8 JOSD2 RSPH9 IFI6 SCO2 MSLN NPW TMEM255B CLEC2L CLEC4G DRD4 VPS9D1 HERC5 NRN1 CCR10 LHB ATOX1 KLHDC8B ACOD1 CLEC18A MYO16 BFSP2 TGM2 OASL CACNA1A SKA3 C1orf167 KLHDC7B SLC6A12 INAFM1 S100A9 PLEKHH3 APOL1 SMCO4 VAMP5 SEPTIN4 AIFM3 CEND1 OR52K2 MUC1 HP DNAAF1 COL1A1 TAP1 GBP2 CLEC18C CALHM6 TRIM22 PGAM2 PARP10 SDC3 SCARF1 TCN2 MSRB2 EXOC3L4 VWA3A TMC4 CXCL10 CASP5 KPTN DRC8 UBE2L6 H4C8 MLXIPL IL27 LGALS2 CD177 SIGLEC1 GAS6 AIM2 SECTM1 CTSD RNASE1 HSD3B7 APOE G0S2 MRPL23 CDCP1 GRAMD1B SCAND1 SLC2A4 IFIT1 GBP5 ETV7 IFITM1 PAGE5 C1QC C2 SQOR FOLR3 SEMA3B FFAR3 LCN2 SLC49A3 AIRE LAP3 SPATS2L ESPN TIMM10 PSTPIP2 SMARCD3 RAB39A CD274 SDC1 LYPD5 MESP1 NFASC CCDC163 GBP6 MAPK12 SERPING1 FCGR2C GSDMD MOV10 MDK FAP TRIM7 PIERCE1 EVA1B OAS3 ITPKA LHFPL2 CDHR5 GBP1 LGALS3BP ASPHD2 RTP4 SCN2B GRIN3A CRISP2 TMEM150B PARP14 GPR161 MIXL1 H2AC19 IFITM3 C1QB H2BC5 NMU TMEM176A PGLYRP1 ANKRD22 NUTM2E TSPO2 SOCS1 EPSTI1 KCNJ10 ASGR2 PKD2L1 PHLDA3 TRPV4 RAB20 ITGA7 MT2A TRIM6 ADCY3 FBXO6 A4GALT SLAMF8 AOC1 SPDYC GSDMC LY6E SPATC1 TMEM160 IFI44L PDCD1LG2 FAM20A TNNT1 NSG2 LHFPL5 HPD VWA3B SFN TMEM51 CHST8 EXOC3L1 CEACAM1 GPR42 TMEM176B SLC8A2 BNIP5 CA12 OSCP1 CACNA1E IFI35 TMEM92 INPP5J NKAPL PRTN3 FSTL3 BATF2 OR2B6 RPL3L REEP1 KCTD14 FLVCR2 MZB1 ASPRV1 SAMD9L GBP4 SEMA6B NICOL1 TMT1B PHLDA2 LAMP3 APOL4 MARCO GALM CFAP97D1 HTRA3 INSL3 BLOC1S1 DHRS9 SAMD4A ISG15 RETN IL31RA PML NUCB1 HES4 TSSK4 APOL6 KCNMA1 ANOS1 SYCE3 RNASE3 TRPM4 CMPK2 STAT1 H3C12 MPP3 PNMA5 CARD16 IFIT3 SIGLEC12 OAS1 RUFY4 FAM107A RHOV SDSL TEDC2 MX1 NPB CAMP FBXO39 IFI44 OAS2 OTOF GPR15 ADAMTS2 XAF1 WARS1 MSR1 TYMP RBM8A PSMB9 SPACA3 FCGR1A RAB13 SLC12A1 TMEM54 BST2 PLAAT4 ZBP1 WFDC3 LILRB5

Column: JEM_20210915_DataS1.xlsx-FILT_ClinicalTB_vs_Ctrl_572-ID
Genes (292): MDK FZD2 DNAAF1 RPL3L RNASE1 SLC49A3 TMEM51 FCGR1A INAFM1 VWA3A SEMA3B CLEC18C SDC1 IFI35 SYCE3 ETV7 ZDHHC19 KPTN P2RY14 KLHDC8B CD274 CCDC163 OSCP1 IFITM1 IFI6 IFIT3 EVA1B MZB1 CCDC194 PNMA5 TSSK4 EXOC3L4 SEMA6B FBXO39 PHLDA2 SEPTIN4 TMEM255B SERPING1 TMEM150B ASGR2 APOL6 RSAD2 SDSL KCNMA1 DRD4 GALM LYPD5 NPB GBP6 TMEM54 CFB MRPL23 TRPV4 TRIM22 LGALS3BP RNASE3 APOL4 H4C8 G0S2 C1QA NMU RETN CALHM6 SLC8A2 PIERCE1 FAM20A FAM107A MARCO PKD2L1 GAS6 TYMP BNIP5 FSTL3 SCARF1 GPR15 WARS1 ACOD1 SMARCD3 RHOV ITPKA MSLN RTP4 PARP10 KLHDC7B MIXL1 CACNA1A MESP1 HES4 HERC5 MYO16 LHFPL5 PSTPIP2 SCAND1 TRIM6 PNMA8B CXCL10 IRF7 PGAM2 GBP2 IFI44L APOE NUCB1 CMPK2 LHB TMEM176A ANOS1 PARP14 RAB39A PML LILRB5 AIM2 H3C12 NUTM2E CAMP NPW SLC12A1 P2RY6 GBP1 SLAMF8 LOC124904411 MUC1 SPACA3 OAS2 COL1A1 LGALS2 MPP3 C1orf167 MSR1 SOCS1 ATOX1 ASGR1 AIRE NICOL1 BST2 BCL2L14 SDC3 BFSP2 CRISP2 AOC1 LCN2 MAPK12 ESPN FLVCR2 GPR42 MOV10 SKA3 ADCY3 PGLYRP1 NSG2 MLXIPL NKAPL SLC26A8 SQOR PLEKHH3 CA12 GPR84 RSPH9 OAS3 SPATC1 HTRA3 UBE2L6 XAF1 TMT1B SECTM1 OR52K2 NFASC ANKRD22 JOSD2 GPR161 GSDMD FOLR3 SMCO4 CACNA1E CCR10 CD177 FAP ZBP1 SLC6A12 CASP5 GADD45G TMEM160 PRTN3 TSPO2 CEND1 GRIN3A DRC8 RAB13 AIFM3 ATF3 SAMD9L H2BC17 SCN2B KCTD14 ITGA7 HSPB9 SPDYC ADAMTS2 IL31RA STAT2 C1QC REEP1 OR2B6 LAP3 A4GALT INSL3 CLEC2L RAB20 ASPHD2 EFHB IL27 CARD16 RMI2 SLC2A4 INPP5J TRIM7 PHLDA3 PSMB9 RUFY4 HPD ASPRV1 TAP1 LHFPL2 CFAP157 CLEC4G SIGLEC12 CPA5 TEDC2 MX1 KCNJ10 BATF2 IFI44 SMIM1 PDCD1LG2 HP SIGLEC1 EXOC3L1 OAS1 TNNT1 CIMAP1B GSDMC HSD3B7 APOL2 MT2A TGM2 STAT1 EPSTI1 NRN1 S100A9 CLEC18A APOL1 PLAAT4 LAMP3 TMEM92 CFAP97D1 DHRS9 CDCP1 CHST8 MSRB2 TMC4 TRPM4 GRAMD1B VWA3B VAMP5 H2BC5 CDHR5 SAMD4A IFIT1 C1QB GBP5 ISG15 PAGE5 TIMM10 SPATS2L TCN2 OTOF SFN BLOC1S1 OASL WFDC3 FBXO6 ARHGEF37 CTSD TMEM176B PSME2 VPS9D1 C2 ODAD3 FFAR3 LY6E IFITM3 GBP4 CEACAM1

Column: JEM_20210915_DataS1.xlsx-FILT_ClinicalTB_vs_Ctrl_572-TF_name
Genes (61): SF1 ZNF91 LYL1 SOX2 ZNF444 IRF2 RFX6 NR2F1 LMO2 IRF3 FOXO3 STAT5B NANOG TFEB TAF2 SMAD3 ETV4 SOX9 TFE3 ZEB1 PBX1 SOX17 NFIL3 STAT1 STAT3 IRF4 EGR1 TEAD1 TFCP2L1 USF2 NR3C1 FOXP3 PRDM13 ZBED2 IRF8 STAT6 KLF6 IRF1 RUNX3 ZNF140 TAL1 TAF7L NFIA SPI1 PPARG SP1 TCF3 AIRE IRF7 BMAL1 FLI1 ZNF184 KLF9 VDR BPTF HIF1A STAT2 KLF8 IRF9 USF1 JUN

Column: JEM_20210915_DataS1.xlsx-DOWN_FILT_Incipient_vs_ctrl-Symbol; JEM_20210915_DataS1.xlsx-DOWN_FILT_Incipient_vs_ctrl-Symbol_1
Genes (24): KIAA1671 SPP1 OGFOD2 STYK1 FZD6 BTNL3 PILRB BFSP1 NUGGC DEFA4 B3GAT1 FRMPD3 MYO6 MYOM2 PTPRM FN1 TIE1 FCRL6 F2R ERAP2 CMBL KCNK5 COL6A3 MMP8

Column: JEM_20210915_DataS1.xlsx-DOWN_FILT_Subclinical_vs_ctrl-Symbol; JEM_20210915_DataS1.xlsx-DOWN_FILT_Subclinical_vs_ctrl-ID; JEM_20210915_DataS1.xlsx-DOWN_FILT_Subclinical_vs_ctrl-Symbol_1
Genes (45): LPL CACNA2D2 SALL4 GAS1 BTNL3 PDZK1 KLRG1 NUAK1 MYOM2 EPDR1 RASGRF1 KLRC2 WFIKKN2 SLC34A1 XCL1 LAIR2 NTN1 KIF19 IL17C NEU4 CD34 NXPH4 SPP1 CFAP46 ZCCHC18 UTS2 RNF182 DENND2B FKBP10 CHDH RTP5 ZMAT4 MYO6 XCR1 EFNA5 B3GAT1 CR2 COLGALT2 PALM HEATR9 FAM3D DGCR6 NINL SIRAL2 KLRK1

Column: JEM_20210915_DataS1.xlsx-DOWN_FILT_Subclinical_vs_ctrl-TF_name
Genes (17): ARHGAP24 CREB1 FOXP3 HOXD12 ARNT STAT3 RXRA TFCP2L1 DIDO1 TFE3 TWIST1 SOX17 TBX5 LMO2 PPARA TAL1 NANOG

Column: JEM_20210915_DataS1.xlsx-DOWN_FILT_ClinicalTB_vs_Ctrl-Symbol; JEM_20210915_DataS1.xlsx-DOWN_FILT_ClinicalTB_vs_Ctrl-ID; JEM_20210915_DataS1.xlsx-DOWN_FILT_ClinicalTB_vs_Ctrl-Symbol_1
Genes (72): TNFRSF19 ADGRG6 YY2 CNTNAP2 GPR176 GRIP1 SPP1 SERF1B COL15A1 LRRC7 RHPN2 GSDMA PRICKLE2 DDAH1 FAM9B ADGRA3 MYH15 CYP2C8 RGPD3 EFNA1 CCDC74A TBC1D3E ZMAT4 RGPD5 EPHX4 RNF182 GLI3 NINL CCDC42 TIMP3 CCNB3 SLC44A5 FAT4 DAAM2 NETO1 PLEKHH2 ZNF233 RASSF6 SYT1 NRCAM PCDHGA7 NUAK1 DENND2B SDR16C5 ERICH3 DMD LCN10 GJA3 CDNF MYCN PLPP3 LAIR2 FOXJ1 NPAS2 XCR1 ZNF860 SCGB3A1 TMTC1 KLRC2 XKRX CD207 CNTNAP3B FMN1 RND2 BIRC7 EML6 CDH2 PHF24 ADRB1 GAS1 VSTM2B PLPP2

Column: JEM_20210915_DataS1.xlsx-DOWN_FILT_ClinicalTB_vs_Ctrl-TF_name
Genes (42): LMO2 MEIS1 STAT3 SOX2 FOXP3 SMAD2 SP3 KLF4 SMAD3 SMAD4 TBX3 NANOG FOXF1 RORA TAL1 FOXN3 UBTF ARID3B BMAL1 RXRA BHLHA15 HOXD12 VSX2 LMO1 LHX2 SOX17 GLIS1 RUNX3 TBX5 ARX IRF8 ZEB1 HOXA2 WT1 GATAD1 TFE3 ETS2 NR2F1 HOXA1 RFX3 HEY1 TWIST1
